Source: Rummagene, which extracts columns of genes from supplementary tables. Genes are given as human symbols even where the study used another organism, and not in the table's order.

Genes (1725): DDX17, HACL2, ORMDL1, MRPL18, TMCO1, BOP1, SRP68, RAD21, SMAD3, POLE, HUWE1, GTF2B, GAPDH, CAPN2, ARL2, GSTP1, NSUN2, TXNL1, HGS, ROCK2, FLNC, SBSN, S100A8, VAV1, SERBP1, ANLN, COPG1, RPS21, POF1B, NUTF2, UBXN1, DTYMK, DBNL, CDK11A, GALK1, RUVBL1, DSG1, EIF2A, EIF3L, SRP14, GMNN, LSM12, G6PD, TEKT5, MOV10, MYO5A, H1-10, SFN, ITGB4, PDHB, ACAT2, FXR2, AHSA1, PNP, SLC7A1, MYO3A, WDR77, EZR, PPP1CA, TOP1, IDE, PSMA3, MAP7D1, SSR4, KRT77, HNRNPDL, HSPA1B, TCEA1, IPO8, FNDC3A, SLC25A6, AKR1C1, PGLS, DNAJC10, ANXA5, UBR1, LRRC49, RAB29, ACO2, WDR43, EEF1B2, IGK, ACAA2, CTH, LARP4B, NUBP1, LAPTM4B, CTPS1, PTPMT1, TPM3, EIF2S1, SERPINB6, ADAMTS19, HP, KIF2A, MTHFD1, ATP5F1B, PPIB, NHLRC2, USP9X, GTF3C1, FNBP1, ACAD9, PAICS, SLC25A13, PPP4C, TOR1A, SFXN3, COPS3, KRT34, ERO1A, VIM, KRT36, UBA52, RPS27, GNAI2, MCAT, SAR1B, MRPL24, MTX1, GDI2, HSPA6, HSPBP1, PRH1, PLK4, CPNE9, CORO1C, NUP214, XPNPEP1, HDLBP, TPM4, SF3A1, CKAP4, TFRC, SMARCA2, RNF170, PLOD1, CRYBG3, CCAR2, PSMD14, KATNAL2, AP3D1, CAPG, SND1, NOSIP, RPL31, MDH2, SPTB, AKR7A2, CKAP2, ATP2B3, RBM8A, PLG, RPL12, ASCC3, CFL1, RPS7, IL36G, KRT32, MACF1, ARF1, CHORDC1, FSCN1, GCN1, PPP1R8, FGA, YTHDF2, ELOVL1, FLNB, CTTN, PHB2, EIF2S3B, GET3, MRPS7, PSMA1, DUT, LHFPL1, SCAF11, RHOA, DPYS, MRPL15, ANXA1, INPPL1, TMED10, NEDD4L, SERPINH1, THOC5, SLC25A11, SF3B3, SOBP, DNMT1, IQGAP1, VPS35, QNG1, SLK, MUC5B, SLC25A1, KRT82, POR, NUP37, CISH, ITPR1, HSPA5, HSD17B11, PLOD2, NRDC, METTL2B, PSMD13, TG, H4C1, SPEG, UBL4A, CYFIP1, AHNAK2, BUD23, KRT4, KRT35, MAGOHB, MOB1A, HLA-A, MSI2, CBR1, THBS1, SEC11A, PARK7, RRBP1, AFG3L2, KRT33A, NCAPD2, COPG2, AQR, HIGD1A, PEBP1, MRPL43, ARHGEF1, ERAP1, SEC23A, GNB4, DHCR7, HTRA1, PLEC, STIP1, ECHDC1, JUP, FLG2, DNAJB11, CBX3, CNP, ITGB1, PSME3, GALE, PSMD11, PYCR1, DIMT1, BLVRB, MAPK1, NIT1, DDX54, HNRNPC, CUL4B, EIF2D, PPP2R1A, PTPN23, PDGFA, RPL13, EIF3H, KRT6B, ABCD1, GRPEL1, AP1G1, PNO1, PRMT1, VDAC2, MTREX, SF3A3, EFR3A, CDK5RAP2, RAB6B, PMVK, RNF20, EIF3J, ELOB, TBC1D10C, DIS3, IARS2, PSMC3, IGL, PSMB6, TXLNB, ETF1, GNAS, GNB1, PAFAH1B3, CPSF3, U2AF1, FH, SNRPF, NSF, PLOD3, POLR2B, EXOC4, PAK2, PIK3C2G, C3, WDR82, PITPNC1, DPYSL2, RBMX, LRRC47, WDFY3, ZC3H15, SMN1, ME1, C1QBP, MPG, PRKRA, XRN2, GMPS, PALLD, NUP155, DIXDC1, ESD, TXNRD1, ILF3, RPS25, ATP5MG, FANCI, PPP4R1, PRKCI, HNRNPM, RTF2, POLR1D, RPL14, TUBB, ZFP91, EPHA2, VMP1, IDH1, RPL30, PSMD2, RPL27, CYRIB, KRT79, SKIC8, OAS1, INTS13, RSL1D1, CAPNS1, FMR1, EIF4G2, EIF4A3, G3BP2, PEG10, DDX21, C4A, TXN, FAHD1, RPS12, CHTOP, NME3, POLD1, CLASP1, RPL15, ABCE1, ATXN10, NFKB2, CPA4, ERLIN1, GSN, DIAPH1, RPS4X, ITPKB, GLRX3, CPNE1, SLC4A1, RAB8A, CLTC, LYZ, SMR3B, MAP7, RPSA, DST, ITPR3, PNPT1, GOLPH3, FBL, TMEM177, ERLIN2, PBRM1, AP1B1, FDPS, SLC25A10, ANXA2, PSMD3, KRT3, PRDX2, CEP85L, KRT17, CPSF4, SERPINB3, TGM5, RTTN, MON2, TARDBP, KDM1A, IVL, CSDE1, ALB, LDHB, DHRS4L2, FAM120A, GART, COPB1, DERA, COPZ1, TACO1, AIMP2, KTN1, RBBP4, CDC42BPB, CFAP20, CST6, ZNF160, CSN1S1, LPP, MATR3, KLHL17, F8A1, MKLN1, EHD2, TIGD7, RPL3, RAB14, U2AF2, TMEM33, RAB21, MRPS28, ELP2, PGM1, SKIC3, KPNA2, PAPSS2, HSPD1, NAA10, TGM2, SOSTDC1, IPO5, SF3B1, TLN1, HEBP1, NCBP2L, NDUFAF3, ZNF287, OTUB1, NIBAN2, EIF5A2, RPS13, SURF4, EHD4, KRT28, STARD9, PRPF6, CLU, CCT7, LONP1, NR0B2, ERAL1, OXA1L, SEC13, AHCY, CUL1, USP5, ZNF517, KRT5, TTLL12, HNRNPH1, TIMM21, SSR3, ARF4, OTUD4, ZFTRAF1, ATP1A3, RAB1B, PLSCR3, PIN1, URB2, AXL, APOA1, MCM7, MAPK3, ACO1, PRPF4, MAPRE1, GOT2, SET, DYNLRB1, SEC31A, BCAS2, EXOSC4, AKR1C2, RRAS2, SRPRB, GCLM, PICALM, GRHPR, PSMB5, XRCC6, HBB, UCHL5, ATP5F1D, RPL38, GSTK1, GAPVD1, HNRNPD, LYAR, PIK3C2A, TMEM263, PACS1, PSMD1, TMEM156, RACK1, ADSS2, DNAJB1, SPTBN1, DMD, GNL3, ATP6V1C1, MRPS34, PLA2G4A, CLCC1, UGGT1, RPN2, BTAF1, PKHD1, RNF213, LASP1, TMPO, WNK1, MSN, NGDN, PSMC2, SREBF2, TRAP1, FASN, GOT1, FARSA, KRT84, RPS6, BAG6, KDM5A, PCNP, CASK, NUP153, PKP1, LYPLA1, FANCG, P4HA1, DYNC1H1, KRT23, SECISBP2L, PHB1, EIF3I, PPIF, KRT9, RFFL, RPL21, MCM3, RBPMS, PAF1, SPOUT1, NAA15, SRSF1, PDCD11, P3H1, ABCB6, THEM6, IVD, ACTR2, MAP4, LETM1, ELAVL1, ACTN4, DNAH2, SEC16A, ATP13A1, LHX1, VPS53, NAGK, TSPYL2, PKNOX1, KPNB1, AXIN1, PSMB2, STUB1, MRPL27, SON, RNF5, FOCAD, RRM1, RHOT2, COL17A1, THUMPD3, SAE1, ABCC1, RCC1, CRABP2, ACADVL, RBM4, SLC25A18, ARPC4, KRT14, RPL29, CROCC, GFPT1, ELP1, POMC, EIF4G3, HSPH1, CLPTM1L, USP39, CYB5R3, LGALS7, RPL18, ZGPAT, RPL23, CAMSAP2, MCM4, CEP152, POLRMT, PDCD6, PDE4D, ATP5F1A, RPS6KA1, ACTG2, RHEB, MAN1B1, PARD3B, PYGL, SNTB1, CNTROB, PRKDC, CD44, RRP12, CDT1, XPO5, MYG1, DHX36, BPIFA2, DDX18, SRPX, FIP1L1, RPL7, MFN2, EGFR, UCK2, RCL1, MRPS27, DAP3, ARHGDIA, NFKBIE, NAMPT, ANK1, PLS3, CA6, PDS5A, PELO, CAP1, HM13, PCK2, EIF2B2, TCP1, DLD, IARS1, EPS8L2, ZNF142, BPIFB1, NEK7, RPS16, POP1, HSPA8, UBA6, HBA1, AZI2, SMARCA1, DDX23, PRMT5, KDM2A, USP7, EPPK1, PSMA4, CALML3, CTNNBL1, HSPA9, CAD, STOML2, UFD1, EEA1, UBA2, DNM2, PRDX3, ROCK1, ACOT13, RPL22, CASP14, PFKL, MDN1, ALG5, SNCA, EMC4, SNX2, EIF3B, CLIC4, THOP1, ELAC2, GTF3C3, POLR1A, STRAP, SLC7A5, CYCS, NUP160, GYS1, TUBA4A, SSBP1, KRT76, RPS20, ARHGEF2, SLC2A1, PWP2, GLMN, CBX5, ARHGAP17, NAT10, RPS5, ETFB, NUDT5, SDCBP, ENAH, EWSR1, CCT4, CNTNAP1, ANKFY1, TIAL1, PPP1CB, NAPA, GATAD2B, GAN, ATP5F1C, CSTB, APRT, MAT2A, MYO1E, MMUT, FAF1, PUM1, UTP11, GFM1, UBR4, CDH13, PDIA3, GPC3, RAB5A, ARPC1B, S100A14, SYNCRIP, RFC2, TSC22D4, H3C15, CKMT1A, LYPLA2, NUDT13, SEC24A, CTNND1, RPL34, TF, CAPZA2, USP15, TAF15, WNK2, KHSRP, SQSTM1, TLK2, TWF1, DDX51, PPT1, GNAI1, OGT, HNRNPA3, SPR, FLNA, EXOSC3, PA2G4, TAF7L, SEPHS1, ZBTB7A, INTS3, PRPF3, UBA1, AGAP9, ATAD1, PFAS, RPL6, EIF3G, ANP32A, AHSG, RPL7A, GNAI3, RARS1, PSMA7, ANKHD1, PRDX1, TTLL10, GSTM2, RPS14, CDC5L, KRT78, VCP, SAFB2, A2M, CAPRIN1, NUP98, JCHAIN, MTA2, EIF3D, HADHA, TOMM22, PSMA5, TLR8, TBCD, PCBP2, PELP1, ZC3H11D, ACD, WDR5, SGO2, RPL18A, UQCRC1, LRPPRC, SRRM2, PRP4K, SCYL2, CDK1, NPM1, KRT8, TPP2, DMBT1, RPL35A, LANCL1, TRIM41, LMNA, ESYT2, DSC3, CTSD, SUPT16H, EXOSC2, COL1A2, MTOR, NNT, TCERG1, KRT31, EIF4E, SLC4A7, PYCR2, SCFD1, ACTB, HNRNPUL1, PIP, APEX1, YWHAZ, HSP90AB1, HNRNPA2B1, PSMB3, RPL19, HNRNPF, CDC37, NCCRP1, SRPK1, XPO1, TMSB4X, NOP56, MRTO4, RPL10, MSS51, FRG1, SLC3A2, RAB5C, CS, ACBD3, ACAT1, CCT6A, SAFB, EEF1G, RAB7A, ZG16B, NEDD4, CCT8, SEC23B, DDX24, DDX5, TBL3, TUBA1C, AARS1, BLMH, FN1, DDB1, ANKRD11, CPT1A, HSP90B1, DDX3X, POLR1C, MYH14, RANBP1, RALY, DDX27, PPIL3, SNRNP200, UQCRC2, HNRNPCL4, EIF4G1, RPL24, HCFC1, EMC1, MRPS18B, RAB23, HAUS6, PACSIN3, KRT33B, CUL3, CSE1L, TRIM21, XRCC5, P2RX2, ADNP, ZFP2, NUMA1, AP3B1, EIF2B1, HIBCH, MRPL44, SLC4A1AP, OXCT1, AK9, EEF1D, RNF40, SFXN1, DCTN1, MACROH2A1, USP14, PAPSS1, PDS5B, CRNN, TJP2, UBQLN2, RPL9, RPL8, APEH, ABR, PRDX6, ATXN2L, VTN, RPS15A, RPL23A, RPS8, SUN1, CFL2, CFAP221, KANK2, STAT3, HSPA4L, ADSL, ZNF146, KARS1, MYRFL, TUBGCP2, NUP210, LECT2, SLTM, MLH1, COPA, SHMT2, ATAD3A, NOP2, FAM91A1, ANXA4, TUBB4B, MYBBP1A, EMC2, FUBP3, C4BPA, YTHDF1, HSD17B10, ADAR, YWHAH, PSMC5, CAT, FGD5, KRT75, EMD, HSP90AA1, HNRNPA1, MTHFD1L, ITGA9, MAP2K3, ZBTB9, OPTN, NUFIP2, CNOT7, VCL, PSMG1, DNAJA1, AKR1B1, EPB41L2, KRT1, SUCLG2, CTNNA1, ACACA, ZC3HAV1, ATAD3B, OGDH, HNRNPL, UGDH, CCAR1, MCM6, NANS, CPS1, DPYSL3, HK1, MSH6, BUB3, YWHAE, LGALS3BP, SLC1A5, IFRD1, HERC4, ANXA8L1, DHX15, COPB2, MRPL39, NIT2, INSC, RPL13A, YBX1, ACSL4, YARS1, MYO18A, KRT80, CKAP5, HNRNPH3, UBE2M, CSTA, CARS1, PTGR1, UNC5C, ACLY, EIF3C, NDUFS3, EBNA1BP2, NOC2L, PPP1CC, HACD3, RBM15, RMND1, RBM14, CEBPZ, GSDMA, PDLIM7, RPS18, CHMP2B, ALDOC, TWF2, CSN2, MYOF, FARSB, NOP58, NOA1, PRPSAP1, GFUS, HRNR, TJP1, HADH, SUDS3, ATP5PO, SUCLG1, RAE1, PSMC4, SMC4, SRM, H1-0, FGF2, NONO, AMY1A, WDR1, SERPINB12, NFXL1, TUFM, HDAC1, PUF60, ITPA, PRPS1, TARS1, HYOU1, TRIM16, SERPINB4, ATP5ME, MDH1, KCTD12, BCAP31, FIS1, NDUFS1, PDHA1, IGF2BP3, EIF2B5, PAPOLA, GLUL, CARMIL1, NDUFA10, GPX8, RAB3GAP2, KRT27, PRKCSH, HBS1L, TKT, ACADM, ENO1, CTNNB1, USP8, TMX1, TNPO3, CCDC51, DSC1, TUBB6, RBL2, EPS8, EDC4, RGPD3, NOP9, CHD4, RPL35, STAT1, CAPZB, MRPL45, UBE2V2, ILF2, MYO1C, CRYL1, MPO, LTF, CAPN1, YWHAB, DPM1, TIMM50, ITGAV, KRT85, EXOSC7, UBAP2, RBM39, GGCT, SRRT, HTN1, SART3, H1-3, PC, ANXA7, RPL36, MPDU1, RAN, GDPD3, TPM2, SSRP1, RPL26, PDCL3, H1-4, CEP290, BAG3, CKB, QTRT1, RPS3, PGAM5, DHX9, SLC25A12, RPL28, PBDC1, MMS19, TRIM28, PARP1, PLEKHG4B, PSMC6, PPIH, PTMA, RPL27A, KRT18, KRT19, EIF3M, UPF1, TPI1, MCTP2, TRMT1, RMDN3, LUZP1, NUP88, ABCF1, PPL, TDRD6, CDSN, KIF5A, PTGES, SNRPD2, TGM1, MUC19, SBDS, RBM28, FEN1, NCBP1, GANAB, AP2B1, XPO7, ARIH1, RFC1, UNC13D, AK1, SPRR3, UBE2D3, ARPC2, CDKN2A, CAPZA1, NME1, ALDH18A1, ECPAS, GSPT1, AP1S1, TLE3, PLAA, FAM117B, RAB3GAP1, CARM1, PSAT1, ANXA3, ANXA6, ABI3BP, SCRIB, LMNB1, SERPINB5, SRPRA, LLGL1, LRWD1, PVALB, LARS1, HECTD1, CPSF1, NUDCD2, ABCF2, TPR, SLX9, OBSCN, PUM2, DHRS7B, PDIA6, TTI1, SRSF6, ALOX12B, CCT5, FUBP1, DDX10, COL3A1, CSNK1A1, STXBP1, CLNS1A, TRIM29, IGF2BP1, CSTF3, GBE1, SDR9C7, PCNA, PRKCA, ETFA, VDAC3, TES, EIF4A1, ATP6V1H, HNRNPR, KIFC1, USO1, PCBP1, ICA1L, DHX30, NUP107, NUP35, GTF2I, ACTR3C, ZFR, OSBPL11, ACTBL2, PDXP, SRPK2, HIBADH, VPS52, H1-2, RPA2, ZNF12, IMPA1, RAB11A, ABCD3, HNRNPAB, MYH9, ITCH, ATP2A2, ATIC, WDR70, TUBB2B, DDX60, EIF6, ATP5PB, PAFAH1B2, CSRP1, VARS1, FERMT2, SPTAN1, NUP93, ZNF326, KRTAP4-6, IDH3A, VDAC1, TPM1, FABP5, RPRD1B, RPS6KA3, EEF1E1, UBAP2L, PDCD6IP, PANK4, NUCLEOLIN, ASPH, BRAT1, CLIC1, RBX1, DNAH3, DPP9, PSG4, COASY, SPTA1, G3BP1, RAB1A, TRIP12, HSPB1, SMARCA5, PARP12, MSH3, ABCF3, PPIA, DPP3, OPRL1, ANAPC1, KRT13, S100A9, MBNL1, SLC16A3, BAZ1B, HPRT1, FNDC3B, PGAM1, CALML5, WDR36, MCM5, RPL10A, ACP1, NACA, ATP6V0D1, XPOT, KRT83, STOM, TOP2A, DDX31, ACTR1A, LAMC1, MAP1B, P4HB, FTSJ3, NPLOC4, PFN2, EFTUD2, SLC25A5, MORF4L1, OGFR, RNF121, PDXDC1, PGK1, CCDC47, CCT2, NOL10, FLG, PDIA4, SUCLA2, RPS3A, BZW1, ARFGEF2, SEC24C, TKFC, ECHS1, SNRPN, NUP188, PDE3A, UBE2O, H2AC14, SUPT5H, ACTG1, EIF3A, MSH2, DARS1, PRPF8, H1-5, PSMD6, HNRNPA0, TGM3, LGALS3, AP2A1, SMS, RSL24D1, CDC42, CNOT1, TDRD5, NOMO1, PHC3, SLC27A4, RPL11, MRPL58, PFKP, NOL6, NUP205, TBCB, RAB10, NPEPPS, MEMO1, USP10, ETHE1, L1CAM, RBSN, ESYT1, DDX6, KANK1, NDUFB9, CSN3, DDX1, PMM2, AGO2, ARCN1, ZNF512B, MTCH2, GTPBP1, LDHA, GMPPA, SRP72, MVP, ARG1, GET4, CST1, PTGES2, TP53RK, AKR1A1, ALYREF, PABPC1, RPA1, ACOT7, FAN1, VPS29, TALDO1, H1-1, RPS9, DDX39A, OXCT2, CIC, RPS11, PGD, DRG1, ANKZF1, DSP, MTRR, EEF2, LCN2, KPNA6, ATP6V1A, PCMT1, COX5B, RRAGA, H2BC13, DNAJB4, HSPA4, TOGARAM2, TELO2, PABPC4, MEGF8, MAPK8IP1, GEMIN5, PHGDH, CCT3, SPCS3, SNRPD3, BLVRA, AARS2, GTF3C4, HNRNPK, OSGEP, IMMT, DECR1, SDHA, GTPBP4, AZGP1, IGLL5, TYMS, CMPK1, POLA1, KIF2C, RPS19, FAT3, TBC1D24, HRG, KRT6C, YWHAG, RBM7, SPAG16, TIMM23, DCD, REL, BRIX1, LCN1, ECM1, EPRS1, CAND1, MT-CO2, FGG, HSPE1, KRT16, PFN1, VWA3A, PSMB8, SERPINB1, SEH1L, AP1S2, DNM1L, PRDX4, ATP1A1, RAP1A, NCOA5, CRIP2, FBXO22, LMO7, SLC25A3, OAF, YWHAQ, HPDL, IPO4, CLPX, GUK1, EIF3F, AKR1C3, HSDL2, AIMP1, ACAA1, GPI, MYL6, AGPS, IPO9, UCHL3, KRT7, SLC35B2, MRPS22, MIA3, MCM2, IMPA2, SMC2, MGME1, KIF21A, IPO7, RPN1, YIF1A, VPS26A, PSMD12, TM4SF1, HP1BP3, DSTN, ABHD5, FKBP15, ZCCHC8, PPM1G, SUMO1, CSRP2, AIFM1, TNNT3, CHCHD3, PIGR, PDLIM5, ZC3H11A, ZYX, SEC63, COPE, CRYZ, PKM, SMCHD1, MAGED2, SPTBN2, MRPL47, SMC3, NMT1, POLR2H, SORD, SPAG9, RANBP2, SUMO4, SNX31, RFC3, NLN, CDK9, HAX1, CYP2J2, LARP4, RELA, KRT2, RPLP0, APOOL, ECD, ERH, HNRNPUL2, MRPL22, HELZ, KRT6A, ACSL3, PPA1, EIF5B, UBR2, RPP30, A2ML1, DDOST, VTA1, SUGT1, ADA, ATXN2, CCNK, AHNAK, SPG21, DDX46, OR3A2, NARS1, CUL4A, FLII, SNX3, TRIO, REXO1, RDH11, TECR, AUP1, TRMT6, GSTM3, ELMOD2, NPM3, AK3, PSMA6, UPF2, ACTN1, NRBP1, SVIL, NIPBL, RANGAP1, FUS, PFKM, AKAP13, PRPSAP2, HNRNPU, AGL, COL4A1, CORO1A, RUVBL2, INF2, MAD1L1, SCAMP3, LPCAT3, LIG1, CLUH, SMC1A, PITPNB, IDH3G, SFPQ, SEC22B, RAD50, DSG2, UFL1, RPS24, KRT73, PDPR, RPS2, CANX, ARHGDIB, RAB34, LTA4H, EIF4H, RPL4, TAGLN2, PGBD1, KRT10, TSFM, CHMP4B, GSTO1, FEZF2, UNC45A, IDH3B, HSD17B4, TJAP1, MISP, PUS1, ASNS, HEATR1, KIF5B, DNAAF5, RPL5, TIMM44, FXR1, ALDOA, PSMD5, RPL17, DNAJA3, TNPO1, DDX42, DYNC1I2, SKA3, HNRNPH2, UTP20, CDK2, WWTR1
Column: mBio.02778-19-st001.xlsx-Feuil1-Unnamed_1

Paper: PMC6918085
